Paper: PMC11957539
Source: Rummagene, which extracts columns of genes from supplementary tables. Genes are given as human symbols even where the study used another organism, and not in the table's order.

Column: elife-104139-fig3-data1.xlsx-3_Low_m6Am_histone-Unnamed_3
Genes (70): CENPA, H1-1, H1-10, H1-2, H1-3, H1-4, H1-5, H1-6, H2AC11, H2AC12, H2AC13, H2AC14, H2AC15, H2AC16, H2AC17, H2AC20, H2AC21, H2AC25, H2AC4, H2AC6, H2AC7, H2AC8, H2AJ, H2AX, H2AZ1, H2AZ2, H2BC10, H2BC11, H2BC12, H2BC12L, H2BC13, H2BC14, H2BC15, H2BC17, H2BC18, H2BC21, H2BC26, H2BC3, H2BC4, H2BC5, H2BC6, H2BC7, H2BC8, H2BC9, H3-3A, H3-3B, H3C1, H3C10, H3C11, H3C12, H3C2, H3C3, H3C4, H3C6, H3C7, H4C1, H4C11, H4C12, H4C14, H4C15, H4C16, H4C2, H4C3, H4C4, H4C5, H4C6, H4C8, H4C9, MACROH2A1, MACROH2A2
